Paper: PMC5984825 (part 1 of 2)
Source: Rummagene, which extracts columns of genes from supplementary tables. Genes are given as human symbols even where the study used another organism, and not in the table's order.

Column: 11689_2018_9237_MOESM7_ESM.xlsx-Autism_vs_control_Voineagu-Unnamed_1
Caption: PMI, age, sex, and cortical location (temporal vs. frontal). This produced 185 upregulated and 24**7**  Table S5. Differential expression analysis between autism and control cerebral cortex in the Voineagu et al. dataset. Table of differential expression analysis between autism and control cerebral cortex in the Voineagu et al. dataset, adjusted for RIN, PMI, age, sex, and cortical location (temporal vs. frontal). The analysis was performed using the Bioconductor package limma and adjusted for multiple testing using the Benjamini-Hochberg method. Because several individuals were included twice (for both frontal and temporal cortexes) in this analysis, the analysis was also redone limiting samples only to frontal or temporal cortex. Note that the p values in the cortex-specific analyses are not adjusted for multiple testing. (XLSX 265 kb)
Genes (412): PAICS, PCSK1, XPR1, ABCA1, AEBP1, MSN, GPLD1, RAB3IL1, FBLN7, DHRS11, GSS, STX2, TBC1D7, MOCS1, OGDHL, PCDHB2, RELL2, CCDC50, GBA2, ALKBH3, CYTH2, ACTR6, LIX1L, RPS6, RPLP1, MYOZ3, RAB13, OLA1, PELI3, RPN2, KYAT3, APBA2, INCENP, ATP5F1D, COQ3, CRH, NDUFAF5, P4HA1, SVOP, BRPF1, COMMD2, PCDHB4, ACTL6B, LRRC20, H2AC6, COA1, SPATA7, MAFA, PLXDC2, NSMCE2, ASTE1, IQSEC1, NIBAN2, CDK5RAP1, MRPL2, CYC1, SART1, PITRM1, MPP2, DPYSL3, THBS4, TUBGCP5, DUSP18, SNRPB, LIAT1, ACOT4, RRP15, PPOX, KCNAB1, HSPB1, GYPC, ATP5F1A, UNG, HSPA5, YBX1, WAS, VGF, CDIP1, DDIT4, SNU13, RBFOX1, PTTG1IP, EXOC3, COQ6, CARHSP1, IFNAR1, DTX2, PBX3, ASXL2, HMOX1, NGEF, PLIN2, SERTAD1, F8A1, HCN1, SOCS4, PLAT, HIBCH, RARS1, PVALB, DNAI7, PLOD1, IDH3G, IRF2BP2, WDR54, LRRN1, THAP7, CCDC25, MSANTD3, UTP4, CPNE3, ABCB9, GMPR2, CDKN1A, USP34, CADPS2, CALR, DPP8, IMMT, ZBBX, CCNQ, COQ10A, ZFR, PLOD2, NLE1, EDN3, SLC33A2, AMN1, TM7SF2, TOX2, PPME1, TMEM100, ZFP36L1, UQCRC1, IRAG1, AP3B2, STAT4, USP5, IPCEF1, NRAS, CHCHD4, CDA, RAB4B, CADM1, COPG1, CUX1, MYG1, NDUFB8, COPS6, VILL, SRPX, CALN1, PRMT8, DHDDS, COX7A1, PTPRZ1, PSMD2, RHBDF2, SAR1B, CKMT1A, SLC9A9, COLGALT1, APEH, ROM1, NME5, PNLDC1, TMED5, RAB37, PRKAB1, SERTAD2, MGARP, PABPC4, GARNL3, HARS1, SHD, CCDC136, ZFHX3, ZFP2, PHF21A, FNDC4, MAP3K20, RNMT, PIM1, ITGAV, AAMDC, CADPS, COPS7A, SPACA9, EID1, INAVA, MKNK2, MERTK, ACOX1, CAND2, TOP2B, ISG20L2, LINS1, CMTM7, DCAF12, GNB5, KCNF1, MRPL15, NXN, EML4, ELMO1, KLHDC2, CASK, SATB1, RAB23, H2BC5, DYNLT1, IFI6, IDH3A, PGBD1, NEFH, CFAP91, SNX17, CXCL16, TGIF1, JUN, TTC1, DECR2, DFFA, TAGLN2, PPP2R2B, AHI1, TNFRSF10B, MTHFD2, CYP2E1, LAPTM5, DNAJB1, TRO, NEUROD6, DTNA, TUBG2, ASIC3, EXD2, SUPT3H, CBFB, FIBP, UGDH, APBB3, SUV39H1, POU3F2, ABCF1, SYT12, NAXD, CA12, KIF17, KATNB1, ZNF839, SDF2L1, TNFRSF1A, TOPBP1, HACL1, SCYL3, SF3A1, GFRA2, RNF135, SERTAD3, PUS7, BBOF1, ACBD6, ACTR1B, ATG7, RBM4B, NPM2, PHKG2, CHSY1, SLC6A17, CEBPD, ITPRIP, CAMK1G, DBX2, PARN, CIRBP, CCT6B, PNPO, CHRM1, ZNF365, DOP1A, CCDC184, ADM, RCAN2, SNAP23, C6orf136, TCEA3, NAP1L5, TESC, FAAH, GLMN, XRCC1, PELI2, EYA2, TGM2, CELSR2, PCGF6, ELF1, BTG1, TUBG1, PDHB, SLC16A3, DPP10, AIFM1, POLR3C, PEA15, PLOD3, ASB13, RGS2, UGGT2, TMX1, RGL2, EXOSC9, RPS19, ICA1, OXA1L, NUDT22, INPP5J, LAT2, SLC67A1, RMND5B, SLC2A5, MTMR11, GNG3, LMF1, NDUFAF1, BCL6, RRAGD, GPNMB, ADPRHL1, PNMA6A, TDRKH, ZMIZ1, CD99, RPS15A, PARL, DHPS, SYNGR1, NCALD, CPLX1, SLC45A1, FGF9, USP37, SPI1, GLIS3, PIGZ, BACE2, MCL1, M6PR, C1QL1, S100A10, LCP1, RPUSD3, RNF126, ARMCX5, EXOG, RTN4IP1, SBF2, IDH1, FAM181B, RIT1, HAPLN4, E4F1, ELK1, SAMM50, SLC25A27, HDGF, GPSM3, RPS16, SERP1, MICOS13, TARBP1, ATP6V1E1, FYN, CPSF3, METTL13, HINT2, GEMIN8, MYH7B, PSMG3, RABEPK, PLPP6, ADCYAP1, IGFBP5, PRCC, FBXO8, USP3, MOB3C, PDK4, CORO2A, SLC25A12, TMEM62, PFKP, PDIA6, DNAJB6, NDEL1, NDUFV2, FH, THOC5, ZNF77, ANTXR2, HAGH, NFX1, ARFGAP1, NFKBIZ, CFH, EIF3K, TPK1, NPL, GSTO2, SLC7A5, EHD2

Column: 11689_2018_9237_MOESM7_ESM.xlsx-Autism_vs_control_Voineagu-Unnamed_3
Genes (391): PCDHB4, TESC, TOPBP1, CADM1, APBB3, COPS6, HINT2, PIM1, LCP1, COLGALT1, TTC1, ACOX1, SVOP, KLHDC2, PDIA6, DHDDS, PRCC, MARCHF3, ADCYAP1, SAMM50, PGBD1, CD99, ASXL2, MOCS1, NDEL1, YBX1, P4HA1, CCDC184, UQCRC1, SATB1, FAM181B, UNG, PTTG1IP, APEH, IGFBP5, CAMK1G, SUV39H1, COQ3, CAND2, KATNB1, KCNF1, IRF2BP2, TUBG2, PABPC4, MERTK, CDK5RAP1, ACBD6, ACTR1B, DCAF12, XPR1, DTNA, CKMT1A, GEMIN8, SPACA9, SLC25A12, WDR54, PLAT, LRRC20, HSPA5, THOC5, EXOC3, VGF, COA1, RRP15, ASIC3, TNFRSF1A, ADM, ZFP2, GFRA2, CHRM1, DUSP18, CEBPD, TMED5, PCSK1, TMEM62, DBX2, CCDC136, RCAN2, SLC25A27, PPME1, BBOF1, PLIN2, NFX1, H2BC5, GPLD1, SART1, CHSY1, ZFR, RPS15A, PNLDC1, GARNL3, HCN1, CCDC50, HSPB1, DYNLT1, CADPS2, NAA80, SERTAD1, DNAJB6, IFI6, MKNK2, RAB4B, KCNAB1, ASTE1, PARL, PEA15, IRAG1, GNG3, GSTO2, AIFM1, RAB13, SLC6A17, GBA2, EXOG, MRPL2, CCT6B, TGIF1, TMEM100, HIBCH, NPL, ABCA1, LINS1, CMTM7, INPP5J, NIBAN2, ASB13, SNRPB, DPP8, MCL1, CALN1, SLC45A1, TRO, RPN2, MRPL15, ACOT4, SLC9A9, RGS2, PRKAB1, STAT4, SRPX, NUDT22, NXN, GNB5, ZNF365, JUN, RPS16, CALR, SLC33A2, RPS19, NRAS, PELI2, CPSF3, EHD2, SNAP23, MICOS13, RNMT, RBFOX1, USP3, EYA2, CA12, ISG20L2, FAAH, NAP1L5, EML4, ZFP36L1, USP5, PFKP, TGM2, EXOSC9, SOCS4, COMMD2, RABEPK, IDH3G, CDA, KIF17, PBX3, CASK, LAT2, EXD2, INCENP, ADPRHL1, FIBP, ARFGAP1, DHPS, BRPF1, STX2, S100A10, IQSEC1, UGDH, IFNAR1, DOP1A, SLC7A5, TNFRSF10B, ELF1, AHI1, HARS1, UGGT2, FNDC4, TDRKH, PCDHB2, ALKBH3, CPNE3, NLE1, MTHFD2, H2AC6, CFH, CCDC25, COPS7A, PLXDC2, ABCB9, ELK1, MOB3C, ANTXR2, PLOD1, FYN, PLPP6, RNF126, PPP2R2B, NCALD, HMOX1, ATP6V1E1, TOP2B, SAR1B, SLC16A3, RNF135, LMF1, SNU13, OLA1, MGARP, NSMCE2, ATG7, LIX1L, CBFB, HAGH, RARS1, MSN, TUBG1, NME5, ZMIZ1, BACE2, NEFH, USP37, CFAP91, SLC2A5, SERTAD2, MAP3K20, POU3F2, M6PR, HDGF, RHBDF2, DDIT4, RAB23, PITRM1, GPNMB, C1QL1, PHKG2, PHF21A, PDK4, SYT12, E4F1, PTPRZ1, CPLX1, PAICS, CRH, DFFA, CYTH2, RPS6, NFKBIZ, SERP1, ACTR6, IDH1, GLMN, DNAI7, TOX2, SPI1, DPP10, PIGZ, SCYL3, WAS, USP34, TM7SF2, CUX1, CADPS, GLIS3, TARBP1, CORO2A, NPM2, CIRBP, CARHSP1, ZNF77, ITPRIP, SUPT3H, NGEF, ZBBX, RELL2, COQ10A, PCGF6, RPLP1, PSMD2, LRRN1, EDN3, PSMG3, OXA1L, RIT1, CELSR2, NDUFAF5, PUS7, MPP2, TAGLN2, DNAJB1, COPG1, MYH7B, ELMO1, SBF2, KYAT3, CYC1, METTL13, IPCEF1, MTMR11, FBXO8, RMND5B, THBS4, PPOX, CXCL16, MYOZ3, ZNF839, PRMT8, SPATA7, ICA1, XRCC1, IMMT, BCL6, SHD, CYP2E1, ITGAV, HACL1, OGDHL, ACTL6B, VILL, AP3B2, COQ6, RRAGD, SDF2L1, AEBP1, MYG1, ATP5F1A, NEUROD6, NDUFB8, CDKN1A, SERTAD3, FGF9, DPYSL3, GMPR2, RAB37, PLOD3, THAP7, PDHB, RPUSD3, IDH3A, ZFHX3, FBLN7, POLR3C, AAMDC, COX7A1, SF3A1, MAFA, GSS, PNMA6A, TPK1, GYPC, SYNGR1, SNX17, LAPTM5, NAXD, PELI3, ROM1, RTN4IP1, RAB3IL1, ATP5F1D, TMX1, NDUFAF1, BTG1, CHCHD4, MSANTD3, AMN1, CCNQ, RBM4B, EID1, PLOD2, FH, ARMCX5

Column: 11689_2018_9237_MOESM7_ESM.xlsx-Autism_vs_control_Voineagu-Unnamed_8
Genes (1031): ASTE1, CALCOCO2, CUX1, PPME1, ARIH2, CPLX2, PRKAB1, DDB1, RPL12, UGGT2, MRPS22, TCERG1L, NFKBIZ, DGKB, COX7A1, KATNA1, DLG5, PEF1, SCAMP5, PLEKHF1, INPP5J, SUPT16H, DNAJC15, CBFB, MTSS1, OSCP1, HEY2, TGDS, P3H2, RPUSD1, MRPS7, ZMPSTE24, APBA2, FAM181B, MAP4, INO80C, SPOCK2, USP5, SYP, STX2, RBFOX1, SLC29A1, PTGS2, AAK1, AHI1, KLC1, ACOX1, PHF21A, ABCG4, CFH, BCS1L, PELI3, OXA1L, CHMP4A, HINT2, ACTR6, MYG1, ZNF397, HSP90B1, MANSC1, PNP, ANK1, PAICS, QTMAN, RRBP1, ASF1A, POMGNT2, NEFH, DPP8, IFNAR1, MDH2, MYH7B, HSPA1A, EHD2, PRCC, DUSP3, SRPX, MYL5, MRPL55, TUBGCP5, AIFM1, AFAP1L2, COLGALT1, PELI2, PRMT8, SAMM50, FASTKD4, UBE2J1, SGCB, GLIS3, POLR2C, C1orf74, BACE2, IFI27L1, PXMP4, TOB1, PANK4, PNMA3, NIBAN2, NOMO1, ADRM1, DDX24, TMEM119, TSNAX, MBTPS1, ARL4C, KATNB1, RFX5, PCGF2, GNB5, NOXA1, PALLD, CTSF, PTPN13, AP2S1, GPAT3, RGS12, ATP6V0D1, SUGP1, FHIP1B, CGREF1, NUPR1, EBNA1BP2, CEP104, WDR45B, ELP5, RPS15A, KCNAB1, JADE3, CPSF3, ALDH8A1, SCN4B, RARS1, MRPL2, RNF126, UBE2Z, DTNA, PTTG1IP, SNCG, COMMD2, PTPRZ1, RWDD2B, AGBL5, CDA, RASGRP2, FYN, GPLD1, EIF3B, TCF25, EEF1G, EIF1AY, POP7, DHPS, SYT3, RFESD, CMTM7, CLTC, CREBRF, MCL1, KCNA5, VPS8, ITGAV, BIN3, NMNAT2, PFKP, CAPRIN2, ACRV1, MIER1, HPS5, RPS6, AARS1, H2BC5, TPTE2, TUBG1, OGDHL, NIPBL, VAC14, CRH, RNFT2, MTMR11, TXNIP, C1QL1, DHX38, FOXO1, FHL2, ZNF326, NXN, IRF2BP2, FBXO8, SFT2D1, BOLA3, ATP5F1A, NOC2L, ATP6V1E1, UBR7, MRPL15, MAD1L1, VSIR, C6orf136, PCDHB2, TGIF1, STRADA, WARS1, SNRPB, PNLDC1, CROT, ELMO1, GBA2, XRCC1, SERTAD1, CPNE3, HAVCR2, BLOC1S6, SMAD5, ROM1, GOT1, CSF3R, ZNF77, PPP1R12C, SLC5A3, NGEF, SLC25A5, ARMCX5, GNB4, CZIB, RNF43, IRAG1, CCT6B, SPAG1, SHD, PCGF6, COPS3, TCFL5, BNIP2, PPM1B, POU3F2, DFFA, KCNS3, FBXW9, PDK4, NDUFV1, AMY2B, UXT, KIF17, LIMK1, ATP6AP1, MSN, KCNN3, DNAJB6, NDUFS3, UBE2O, CCDC136, CORT, DIRAS1, SYNGR1, DPP10, CORO2A, TBCD, UNC13A, CEBPD, TYW3, CASP2, BCHE, STAG2, ZNF839, ICA1, ABHD16A, DTX2, CD81, CXCL16, TESC, ANKRD54, CHGA, SELENOM, FAR2, TUBB4B, SPTSSB, PNKD, NUP93, ACBD6, ASXL2, ABCF3, PSMC5, ABHD4, EIF6, SAP18, SIRPG, FXR1, MEGF8, TRAPPC1, RTL8C, ALDH9A1, ANAPC16, PHACTR3, JUN, FNDC4, CNOT6, PRPF38B, PRDM2, TMEM218, UBR4, ABCB9, NAXD, DNAAF10, CREB1, SGK3, CAPNS1, AGAP2, TMEM100, CELSR2, BEND5, ISG20L2, INTS6L, CAMK1G, CAMK2G, TTC5, PSEN2, THAP7, S100A8, METTL26, PI15, WAS, PQBP1, SUGT1, RPUSD3, GANAB, UBR2, TASOR, ABLIM2, H2AC6, ADRB2, CACNB1, ADM, TUBA4A, SATB1, ZNF771, CCDC50, TMEM160, DPYSL3, TSPYL2, ELK1, ACTL6A, E4F1, DDX41, BAG3, HACL1, PPEF1, ANXA11, DNAJB4, PCNX2, SRGAP1, CYC1, HSPA14, RPS14, ARRDC3, ERCC1, PREP, CPEB4, KMT5A, DLST, MICOS13, PLXDC2, RRAGD, GAD1, ME3, CADPS2, SLC35F5, TXNDC9, AEBP1, PKNOX1, CD99, STK38, NLE1, SF3A1, SMIM10L2A, CYP26B1, ZNF706, SCN1B, LIN7B, BTG1, CHSY1, NDUFAF5, BTG3, PXMP2, GMPR2, INTU, SERP1, HNRNPH3, AQP11, C19orf25, COQ6, QKI, ASB13, GSS, NEO1, HAGH, RNF10, ATP5MF, MKNK2, EML4, VDAC3, XPO1, WIPF1, AAMDC, CYP2E1, BCL6, EXD2, TNPO1, EXOG, SNAP23, RPL30, DHRS11, ST8SIA5, PEX16, ATP6V1B2, SBF2, P4HA1, DDIT4, KLHDC2, RIT1, ATP6V0E2, GABRE, GLDC, RBM12B, SPMIP6, PTPN1, STK3, EOLA1, GRM8, SST, TEF, GARNL3, ARPC1A, VKORC1, SLC40A1, S100A10, MPST, ZNF365, LCMT1, NPM2, CDK5RAP1, DCAF7, TSPO, GEMIN8, PIGZ, CAND2, TSC2, C3orf18, VAMP1, CSF1R, RNF157, RAB37, DPP6, ACTL6B, GNA13, FAM43B, NRSN2, ZNF644, ZNF608, WTAP, ENTPD3, PCSK1N, PKIA, ARFGAP1, RPS16, TM7SF2, PPOX, RBFOX2, RRP36, LPCAT4, CACHD1, NT5C3B, NME5, TBC1D20, RRP15, MGAT4C, CDK2AP2, PRPF8, IFRD1, CDK5R2, FAIM2, ELF2, NUDT5, ISOC2, RHBDD1, KLC2, ABCF2, KAZN, MTDH, HSPD1, TBXAS1, GLCE, NDEL1, GABRD, PLPP7, PTPN12, AGAP1, CASP3, SPACA9, TGM2, NUDT22, PLIN2, TUSC2, RRP7A, RBM17, PRPF19, ITGB1BP1, FIBP, HBQ1, TBC1D7, RPH3A, RAB23, OLA1, SUPT20H, CD93, TOR1A, DNAJA3, SRPRA, GPNMB, SYT12, RAB8B, GFRA2, SPAG16, ADCYAP1, THEM6, CHCHD4, NRAS, NANS, JADE1, DCTN1, GRK6, LRFN2, POLR3C, FOCAD, TATDN2, GPRASP2, NPL, VHL, CFLAR, ATPAF1, CABP1, BAZ1A, NKAIN4, CALU, PDZD7, CIRBP, MYOZ3, RAB15, SCYL3, ZFR, PDGFC, RELL2, MOB3C, PCDHB4, PSMD2, HMCES, PPP1R10, COPS6, NOC4L, FBLN7, FAM234B, TEAD2, ZFHX3, ACTR1B, NAE1, SREK1, SPI1, ABHD12B, TOP2B, ADA2, FOXO4, ABCF1, RTN4IP1, ENO2, NEU1, PDGFRL, CEPT1, PTH2R, MRPL12, BUD13, RAP1B, LRRN1, UBASH3B, LGI3, UBQLN2, AP2M1, COQ10A, CCDC25, MBNL1, NAP1L5, PIM1, TCTN1, LAT2, SLC33A2, APP, FAM174B, WDR37, VGLL4, RBL2, IQCK, ZGPAT, TARBP1, COPG1, GARIN5A, SNORC, DAGLA, TMEM209, TRO, MOSPD2, GALNT9, LAPTM5, PYM1, NADK2, PDGFRA, MRPL4, TUBG2, KANK1, INAVA, PDIA6, EPOR, NECTIN3, CEND1, ZBBX, PTGES2, GLS2, GNG3, NNAT, U2AF1L4, SLC32A1, ATP13A2, ATRNL1, MYLK, ELF1, EDN3, IGFBP5, ZNF696, ZFP36L1, TSHZ1, IFFO1, TOX2, SLC4A7, PLPP6, UBL4A, PEA15, HARS1, MAX, UROS, PDS5A, C2CD2L, SLC9A9, CLK1, RSPO2, ELOVL5, KAT6B, SHISA2, TCF12, DLK2, OXLD1, RMND5B, ZW10, APEH, CPQ, CNPY3, YAF2, GPI, CHRM1, PNMA6A, H1-2, ZNF576, ARHGAP44, ACKR3, DUSP18, VILL, METTL13, CCNQ, RILPL1, PHLDA2, HAPLN4, E2F4, PELI1, TMEM156, THOC5, NDUFB8, PARL, FAM131A, LMF1, HIBCH, ELAVL4, FBXL20, DIPK1B, ADGRB2, NSG1, HDGF, ITPRIP, FGF9, PCOLCE2, PLOD2, CYTH2, NUP85, RASSF5, PTPN3, AKAP8, PCP4, COQ3, CNOT3, SNU13, DECR2, CALY, VGF, SUPT3H, CDC37, SERTAD3, UGDH, COPS7A, UBA6, PM20D2, MBD1, RHBDF2, MPP1, PDZD8, KLHL36, RAB3IL1, KCNF1, PNPLA8, SERPINH1, RCAN2, SMARCE1, PLBD2, NXT2, SLC16A3, FAH, MAGI3, RAB5A, TMED5, EYA2, BID, STAG1, NCALD, PVALB, KIAA0513, TJP1, HCN1, CPLX1, PBX3, DHDDS, NLGN4X, SENP2, TAGLN2, CKMT1A, TMED9, ABHD14A, MIGA2, TMX4, LRCH2, LRRC20, NQO2, FARSA, APBB3, MOCS1, CLDN15, B4GALT6, DNAJB1, ATP2B2, TIAM1, MSANTD3, DHX16, SKP2, ETFRF1, SCN3A, MXRA7, BBX, PEX14, ZNF260, SEH1L, POLR2F, SVOP, GPCPD1, DOP1A, EPHB6, RALA, AP3M1, CPED1, RYBP, ASB1, VPS18, CASK, ALKBH3, MAP3K20, CACNG2, ABTB1, NDRG4, CKB, TCEA2, COBL, SLC2A5, KLHL28, KRCC1, RNF144A, TOB2, GSTO2, ABCC12, GRINA, CLN3, TDP1, PPP1R7, LMAN2L, LIAT1, ATP5F1D, LIX1L, ARHGAP30, CADM1, DNAAF1, FH, COL20A1, PLOD1, AKIRIN1, MFAP3L, STX1A, GPR119, MRPL11, MTHFD2, HEBP1, CHST8, CD86, EXTL1, IQSEC1, SDE2, KMT2E, WNK1, CYP2U1, ZFP2, RFTN2, PRMT2, USP46, GPR17, UTP4, SPINT2, CCDC184, NOAZFP, SH3BP4, ATP1A1, USF1, CMIP, EGFR, CCN2, EIF3K, MSI2, NLGN1, F8A1, MYL6B, EMC9, STAT4, PRRC1, RPS19, MAP6, UNC79, CDK2, UQCRC1, CCAR2, TMEM121B, PHKG2, SLC25A27, ZNF394, KLHDC9, NTHL1, ANKRD29, GAD2, SMARCA5, GATM, SAR1B, CDKN1A, NFE2L2, NT5M, AFF1, HSPB1, TTC13, ZFYVE19, NDUFV2, CREBBP, ZNF772, DCAF12, PIAS2, IMP4, RBM4B, SYT11, CADPS, C1QC, SFMBT2, SPATA7, TMCO1, DYNLT1, RPN2, CA12, TWF2, SYT5, STXBP1, RPRML, PTBP3, CUL3, TLN1, TNFRSF10B, SERTAD2, PPP2R1A, ACOT4, SLC25A12, PBXIP1, TMEM176A, ANKRD6, UNG, DNAI7, WASF2, CHST3, C18orf54, PCYOX1L, MAP3K8, SYT17, ARHGEF4, GPS1, SART1, WDR54, H2AC20, UROD, SOX4, RGS1, PSMB4, TMEM38A, ATG16L1, ANGEL2, PAPOLA, GALE, RPLP1, RAB11FIP5, YBX1, SLC6A17, VCAN, OSBPL11, KLF15, PANX2, PLOD3, FAAH, IDH1, USP3, DEPTOR, SNRNP25, MLKL, ZNF471, PDYN, LARP7, PCSK1, MRPS11, SNCB, INPPL1, PKM, SLC67A1, EXOSC9, TUT7, TOPBP1, TCEA3, RABEPK, ESYT1, TTC19, AP3B2, RNF26, ARID4B, RAB7B, VPS16, NAA20, ENTPD6, MAPK13, ACAD9, IDH3G, GYPC, UQCRQ, HADH, DENND11, ALCAM, SOCS4, FBXW4, UQCC1, CDKN2C, GLMN, PSMF1, MXD1, ZNHIT6, CBLN2, SDF2L1, TPK1, USP37, RGS2, AFG3L2, ZFYVE21, CARHSP1, ADPRHL1, CS, GGA3, SCCPDH, OTUB1, RAB11FIP4, SOWAHC, NRDC, BAMBI, RAD23A, SLC35A2, EID1, TMEM62, TEX10, ZBED8, SPARC, FKRP, HLA-DMA, RAB29, METTL22, CD74, MRPL22, NSMCE2, SMAD4, KIF5B, CDK5, SORL1, FAM133A, BCCIP, KLHL21, LCP1, IMMT, FDX2, PSMG3, GNAI3, ATG7, KYAT3, FAM216A, RAB9A

Column: 11689_2018_9237_MOESM7_ESM.xlsx-Autism_vs_control_Voineagu-Unnamed_10
Genes (976): HPS5, TTC13, ASB1, SLC9A9, SPINT2, UQCRQ, AFG3L2, ATP5F1A, TUSC2, DAGLA, CDKN2C, ELMO1, TGDS, UBA6, SELENOM, EBNA1BP2, PKM, GPR119, SPI1, WDR45B, RPS16, ANGEL2, ZNF608, PPEF1, PELI1, PANX2, UBQLN2, GEMIN8, RHBDF2, CD81, SPMIP6, PNPLA8, LARP7, UBL4A, LRRC20, ZNF644, PPME1, CORT, ARHGAP44, FBXO8, CACHD1, NQO2, PRCC, KLC2, CPLX1, NXN, HSPD1, SUPT20H, NIBAN2, GARIN5A, PRRC1, RILPL1, FNDC4, PCP4, C19orf25, PDZD7, ZNF260, RRP7A, ANKRD6, ZNF839, SLC33A2, AMY2B, CHSY1, CDK5RAP1, TARBP1, RYBP, PAICS, ATP6V1E1, RFX5, CPED1, COLGALT1, EGFR, SMARCE1, PDGFC, UBR2, COPG1, UROS, VILL, CBFB, CDK2, RAB11FIP4, ST8SIA5, NXT2, NAA20, ZBED8, ACRV1, ABCF2, SLC32A1, STAT4, ZW10, FBXW9, SCAMP5, BTG3, ME3, PPP2R1A, DIPK1B, MRPS22, TOR1A, CLTC, SPOCK2, RTN4IP1, NPL, VAC14, ACTL6B, PLOD1, PHF21A, PLIN2, TSHZ1, IFNAR1, RPS6, SENP2, UXT, SHISA2, RRBP1, PRPF38B, FIBP, H2AC20, RGS2, ASB13, UNC13A, MEGF8, CZIB, CD93, CCDC136, ZNF326, CLK1, FAM174B, CREBBP, IFFO1, OXA1L, SOWAHC, NRAS, KIAA0513, JADE3, IRAG1, TIAM1, SFT2D1, ITGAV, KIF17, IGFBP5, OLA1, GABRD, TUBG1, SLC6A17, IDH1, SFMBT2, RNF10, GRK6, EPOR, H2BC5, VKORC1, KLHL21, RIT1, NLGN1, WARS1, FAH, ZFHX3, SST, MSN, GPNMB, FAM234B, ALCAM, INPPL1, SNAP23, EID1, PSEN2, MFAP3L, VPS18, ACBD6, WAS, SERPINH1, ABHD4, RPLP1, PTH2R, MTHFD2, METTL13, TAGLN2, MYL5, ADPRHL1, CBLN2, TBC1D20, H1-2, MAP3K20, PLBD2, THOC5, CYP26B1, VSIR, COL20A1, PLOD3, EIF1AY, INO80C, GAD1, ADA2, SCN3A, GYPC, EMC9, SNORC, DPP8, MICOS13, SERTAD3, ATP6V1B2, TMEM62, NFKBIZ, METTL22, TNFRSF10B, GATM, GGA3, CADPS, GLMN, NDUFV1, METTL26, ATG7, ANKRD54, LCMT1, NOC4L, CSF3R, HAGH, MTSS1, RAB7B, PCSK1, INTU, ITGB1BP1, NUP93, NKAIN4, ETFRF1, CAPNS1, DHPS, SATB1, LMF1, APP, CREBRF, EYA2, SNRPB, CHST8, CYC1, VGLL4, KLHDC2, NUDT5, RPUSD1, ASF1A, DDX41, UBE2O, USP5, RBM4B, TSNAX, SPACA9, HINT2, IQSEC1, CDA, ASTE1, TDP1, MBTPS1, RBM17, COQ6, GAD2, TNPO1, CIRBP, RCAN2, UROD, CNPY3, RGS12, TSPO, TBXAS1, DLK2, SOX4, RNF126, EOLA1, AP3M1, LAT2, TMED5, MIER1, TCERG1L, SRPX, STAG1, VHL, SYNGR1, TMEM218, DHDDS, MRPL22, NEFH, GLIS3, UGDH, PCDHB4, MAP3K8, FAM131A, PREP, RELL2, ARIH2, MTDH, WNK1, SYT12, GNAI3, RAB8B, RAB23, MYLK, TMEM100, UBE2J1, FBXW4, XRCC1, NME5, ATRNL1, RBFOX1, PAPOLA, MPST, PRKAB1, NFE2L2, PELI2, PNKD, POP7, CACNG2, ADRB2, MRPS11, FHIP1B, SYT5, FOXO4, TPTE2, GNA13, TMEM121B, MAD1L1, COPS7A, YBX1, ALDH8A1, SPARC, PRMT8, KLF15, SCN1B, C2CD2L, POMGNT2, BTG1, PDK4, NUPR1, C1QL1, SLC25A5, ZNF576, MRPL11, RAB11FIP5, C18orf54, NMNAT2, BAZ1A, DGKB, FARSA, ABTB1, RNFT2, ELK1, SYT3, HCN1, YAF2, HNRNPH3, WASF2, CCAR2, COQ10A, PBX3, VCAN, PSMD2, MOCS1, PCGF6, FASTKD4, PIAS2, CALY, USP37, ASXL2, ABLIM2, KCNF1, SH3BP4, CPNE3, LRRN1, FKRP, ELP5, KRCC1, ALKBH3, PHACTR3, KCNA5, FAM133A, DCAF12, ZNF365, MXRA7, SLC16A3, PEX16, DNAI7, RHBDD1, NANS, RGS1, NAA80, NRSN2, UBE2Z, TMX4, UGGT2, BBX, ZNF77, CDC37, CLDN15, SLC29A1, CASK, NDRG4, NDUFS3, GPRASP2, CAMK1G, TOP2B, VPS16, OTUB1, AKAP8, RPN2, GLS2, ACTL6A, BAG3, SYT11, EIF3B, RAP1B, CHCHD4, ZNF696, KCNN3, SCCPDH, MSANTD3, PCYOX1L, MRPL4, CYP2E1, GNB4, PM20D2, SLC4A7, KYAT3, ACTR1B, ABHD14A, NUDT22, KIF5B, GSS, POLR3C, STK3, TWF2, RAB3IL1, WDR37, ATP2B2, VAMP1, CYTH2, GALNT9, SOCS4, ADRM1, EDN3, RNF43, KMT5A, PBXIP1, VDAC3, ISG20L2, TCF12, RFESD, ATP5MF, NPM2, KLC1, SPTSSB, SYP, GNG3, AAMDC, NGEF, RABEPK, LCP1, U2AF1L4, ATP6AP1, NDUFB8, ROM1, IFRD1, ICA1, RRP15, ARL4C, SUGP1, RAB5A, DNAAF1, TPK1, STAG2, STX1A, SEH1L, TMEM160, PLOD2, PRMT2, S100A8, SNCB, SAMM50, BAMBI, SLC25A27, SMAD5, ABCF3, HMCES, OGDHL, TMEM119, AARS1, NOXA1, SF3A1, S100A10, CPSF3, NLGN4X, PDGFRA, DCTN1, HSPA14, SIRPG, RALA, PTPN12, KCNAB1, CAPRIN2, SLC40A1, DUSP3, JADE1, RFTN2, GLDC, TUBB4B, CEBPD, MDH2, RAB37, UQCRC1, INTS6L, E4F1, KATNB1, KANK1, LRFN2, CEPT1, SRGAP1, NAXD, TYW3, ELOVL5, PRDM2, CPEB4, SBF2, EXD2, PTPN3, OXLD1, TCF25, TUT7, PTGES2, PLEKHF1, CHRM1, DHX38, GNB5, ISOC2, DOP1A, TMEM156, PPP1R12C, PSMC5, SREK1, ANXA11, SRPRA, GPAT3, E2F4, CD74, TGM2, FAR2, PDS5A, XPO1, BCCIP, HADH, GFRA2, ACOT4, SCN4B, MRPL2, CALU, CDK5, TASOR, RPH3A, FAM216A, HEY2, TSPYL2, NT5M, NNAT, HAVCR2, ZNF706, BOLA3, EIF6, BNIP2, GALE, PPP1R7, BACE2, MOB3C, SPATA7, ADGRB2, SVOP, ANAPC16, SKP2, AFF1, UBR4, EXOG, CUL3, ABHD12B, MOSPD2, TMED9, CCDC184, GMPR2, SUGT1, PDIA6, ACTR6, NLE1, ENTPD6, NTHL1, RPL30, RPRML, RNF26, RPS19, GARNL3, MTMR11, KMT2E, LIN7B, TCEA2, LMAN2L, PIM1, CADPS2, CTSF, RPS14, CASP2, GABRE, SUPT3H, DNAJB6, AKIRIN1, KLHL28, CDK5R2, BIN3, FAAH, ZFYVE21, PIGZ, ARID4B, POLR2F, BUD13, SERTAD2, TM7SF2, PRPF19, DDIT4, MBD1, ADM, PSMF1, NT5C3B, TMEM209, SLC25A12, SLC5A3, TEF, CNOT6, ARRDC3, CACNB1, MYH7B, ANKRD29, DNAJB1, SGCB, HSP90B1, MYL6B, ATP1A1, PFKP, GSTO2, TXNDC9, RAB9A, RAB15, SPAG16, KLHL36, MAGI3, MBNL1, ZMPSTE24, NAP1L5, IMP4, WDR54, EXOSC9, ELF1, PLPP7, PQBP1, GOT1, FBXL20, STX2, TEX10, CFLAR, QKI, PLXDC2, PEF1, PCDHB2, NSG1, RPUSD3, TSC2, MYOZ3, APEH, COQ3, CADM1, KATNA1, GANAB, TTC5, GLCE, SPAG1, ARFGAP1, SAP18, BCHE, CD99, CD86, AGBL5, RPS15A, NDUFAF5, MPP1, BID, FAM181B, GBA2, PDGFRL, AHI1, SDF2L1, CXCL16, AGAP2, CAND2, FXR1, C3orf18, VGF, RARS1, FAM43B, CKB, CPLX2, SMAD4, TEAD2, CABP1, PTPN13, FHL2, COPS3, CAMK2G, MAPK13, ATP5F1D, USP46, PELI3, RBL2, IRF2BP2, SLC35A2, ENTPD3, HIBCH, SCYL3, P3H2, SGK3, TOB2, IQCK, AFAP1L2, OSCP1, RNF144A, CARHSP1, COX7A1, MRPL15, ARPC1A, TOB1, ADCYAP1, TUBG2, UNG, TUBA4A, ZFP2, TMCO1, PTPN1, PDZD8, FOCAD, HEBP1, NECTIN3, CDKN1A, USP3, CCDC50, MKNK2, GARS1, ACOX1, SMARCA5, RTL8C, MXD1, ERCC1, ATP6V0E2, MYG1, PNMA3, CA12, FOXO1, CHST3, NOC2L, BCS1L, PALLD, ELAVL4, PCOLCE2, BEND5, GRINA, NRDC, FGF9, MARCHF3, MAP4, ATP13A2, CALCOCO2, AGAP1, ZBBX, GRM8, SYT17, LPCAT4, DFFA, PCSK1N, AP2M1, NSMCE2, RASGRP2, USF1, NIPBL, SUPT16H, TATDN2, HARS1, CSF1R, NEO1, TXNIP, FH, ANK1, PHKG2, ATPAF1, PPOX, CCT6B, MIGA2, ABCG4, ZNF471, DLST, PI15, RNF157, QTMAN, GPCPD1, TRO, THEM6, PARL, RPL12, RASSF5, ACAD9, UBASH3B, CYP2U1, CASP3, NAE1, CFH, PKIA, FBLN7, ARHGAP30, HACL1, MSI2, GPS1, PLPP6, CMTM7, NOAZFP, DPP10, LIMK1, TOPBP1, PCNX2, ZNF394, AP2S1, WIPF1, KLHDC9, LAPTM5, RRAGD, P4HA1, DDB1, EML4, LIX1L, KCNS3, BLOC1S6, SAR1B, UQCC1, MAP6, PNLDC1, ZNHIT6, SMIM10L2A, LRCH2, RAB29, DNAJB4, TLN1, NADK2, GPI, STK38, SHD, RMND5B, JUN, CRH, CCNQ, COPS6, ZNF771, CGREF1, SNU13, LGI3, PTPRZ1, TESC, ABCC12, DIRAS1, SNCG, PEA15, PSMG3, ITPRIP, EXTL1, AP3B2, ARMCX5, CKMT1A, SERP1, GPR17, ZFR, SERTAD1, DNAJC15, DTNA, PTTG1IP, AEBP1, SLC2A5, FAIM2, PXMP4, CS, KAZN, BCL6, EHD2, SART1, H2AC6, ZFYVE19, NUP85, CELSR2, SNRNP25, CPQ, TMEM176A, ENO2, MLKL, MAX, POLR2C, DEPTOR, CUX1, DUSP18, HDGF, CROT, HSPB1, NCALD, PYM1, DCAF7, ATP6V0D1, PEX14, DYNLT1, SDE2, PTBP3, NDEL1, CEP104, ARHGEF4, PNP, RBM12B, RSPO2, PSMB4, ELF2, RRP36, MCL1, AAK1, INPP5J, C1orf74, STXBP1, MRPS7, ACKR3, SLC35F5, TGIF1, TCFL5, SORL1, APBB3, ZFP36L1, TMEM38A, AIFM1, CEND1, POU3F2, B4GALT6, CMIP, OSBPL11, CREB1, AQP11, IDH3G, DPYSL3, PNMA6A, ABCB9, TOX2, PKNOX1, TTC19, RAD23A, CORO2A, CCDC25, ESYT1, PTGS2, ZNF772, TCTN1, TRAPPC1, FYN, COMMD2, THAP7, CCN2, PPM1B, GPLD1, DNAAF10, COBL, CDK2AP2, PDYN, C1QC, VPS8, MRPL55, RWDD2B, IMMT, WTAP
